Paper: PMC13628415 (part 2 of 2)
Gene lists read by software from the paper's tables and supplementary files (Rummagene). Names were converted to human gene symbols, whatever the organism studied; row order is not kept.

Column: IMCB-104-896-s005.pdf-8-NCAPH2
Genes (347): CIMAP1B COXFA4 MT-ND1 MT-ND2 MT-ND3 NCBP2 NCBP3 NCDN NCEH1 NCF1 NCF4 NCK1 NCKAP1 NCOA1 NCOA3 NCOA7 NCOR1 NCR1 NDC1 NDC80 NDE1 NDFIP1 NDFIP2 NDN NDOR1 NDRG1 NDRG3 NDRG4 NDST1 NDUFA13 NDUFA6 NDUFAB1 NDUFAF2 NDUFB5 NDUFB9 NDUFS2 NDUFS4 NDUFS5 NECTIN2 NECTIN3 NEDD4 NEDD4L NEFH NEK2 NEK3 NEK6 NELFB NET1 NETO2 NEU1 NF2 NFAM1 NFATC2 NFATC2IP NFATC3 NFE2L3 NFIA NFIC NFIX NFKB1 NFKB2 NFKBIA NFKBIB NFKBIZ NFYB NHEJ1 NHLRC3 NHP2 NHSL1 NHSL2 NIBAN2 NID2 NIPBL NIPSNAP2 NIPSNAP3A NIT1 NKG7 NLE1 NLN NLRC3 NLRP1 NLRP3 NLRX1 NMD3 NME1 NME1-NME2 NME2 NMRK1 NNMT NOCT NOL10 NOL12 NOL3 NOP16 NOP58 NOSIP NOTCH2 NOTCH2NLC NOTCH3 NPAS2 NPAT NPC1 NPC2 NPDC1 NPHP1 NPIPB11 NPIPB2 NPL NPM1 NPM3 NPRL2 NPTN NPTX1 NR1H2 NR2C2 NR2F6 NR3C1 NR3C2 NR4A1 NR4A3 NRARP NRAS NRBP1 NRBP2 NRDE2 NREP NRF1 NRIP1 NRP1 NRP2 NRSN2 NSA2 NSF NSMCE3 NSMCE4A NSUN5 NT5C2 NT5DC2 NT5DC3 NT5E NTAQ1 NTN4 NUAK2 NUBP2 NUCB1 NUCLEOLIN NUDT14 NUDT15 NUDT16 NUDT22 NUDT7 NUDT9 NUF2 NUFIP1 NUMA1 NUMB NUP42 NUP50 NUP58 NUP88 NUPR1 NUS1 NUSAP1 NUTF2 NXF1 NXN NXPH4 NYNRIN OAF OARD1 OAS3 OASL OAT OBSL1 OCEL1 OCLN OCRL ODC1 ODR4 OGFOD2 OGFOD3 OGFR OGFRL1 OGG1 OGT OLA1 OLFM2 OLFML2B OLR1 OPA1 OPHN1 OPLAH ORAI1 ORAI2 ORC6 ORMDL1 OSBP2 OSBPL10 OSBPL11 OSBPL1A OSBPL5 OSBPL7 OSBPL8 OSCAR OSCP1 OSGEPL1 OSGIN1 OSM OSMR OSTC OSTF1 OTUB1 OTUB2 OTUD1 OTUD5 OTUD6B OTUD7A OXLD1 OXR1 OXSM P2RX1 P2RY1 P2RY10 P2RY14 P2RY2 P3H1 P3H2 P3H3 P4HA1 P4HA2 P4HB PAAF1 PABIR1 PABPC1 PABPC4 PABPN1 PACS1 PADI2 PAFAH1B3 PAFAH2 PAGR1 PAICS PAIP1 PAIP2 PAK1 PAK4 PALD1 PALM2AKAP2 PALS1 PAN3 PANK2 PANK4 PANX1 PAOX PAPLN PAPOLG PAPSS1 PAPSS2 PAQR3 PAQR6 PAQR7 PARD3 PARD6A PARD6B PARL PARP10 PARP12 PARP15 PARP16 PARP3 PARPBP PARS2 PARVA PARVB PASK PATJ PATL1 PAWR PAX8 PAXX PBDC1 PBX1 PBX3 PBXIP1 PC PCBD1 PCBP1 PCBP3 PCCA PCDHGC3 PCED1B PCGF1 PCGF5 PCGF6 PCID2 PCIF1 PCK2 PCNT PCYT2 PDCD2 PDCD4 PDCD6IP PDCD7 PDCL3 PDE1B PDE3B PDE6D PDE6G PDE7B PDE8A PDGFB PDHB PDHX PDIA3 PDIA5 PDIA6 PDK1 PDK2 PDK4 PDLIM1 PDLIM3 PDLIM4 PDLIM5 PDLIM7 PDP1 PDP2 PDRG1 PDSS1 PDXK PDXP PDZD2 PDZD8 PDZK1 PEA15 PEAK3 PEBP1 PEDS1-UBE2V1 PEF1 PEG10 PELI1 PER2 PERP PES1 PEX1 PEX10 PEX11B PEX11G

Column: IMCB-104-896-s005.pdf-9-PEX16
Genes (349): PFDN5 PFKFB2 PFKFB3 PFKFB4 PFKM PFKP PFN2 PGAP6 PGBD1 PGBD2 PGD PGGT1B PGK1 PGM3 PGP PGRMC1 PHACTR1 PHAF1 PHAX PHETA2 PHF20 PHF21A PHF23 PHGDH PHKB PHLDA1 PHLDA2 PHLDA3 PHLDB1 PHLDB2 PHRF1 PHTF1 PHTF2 PHYH PHYHD1 PI4K2B PIAS1 PIAS3 PIBF1 PIDD1 PIGA PIGBOS1 PIGC PIGH PIGL PIGV PIGW PIGX PIK3CB PIK3CD PIK3IP1 PIK3R4 PIK3R6 PIKFYVE PILRB PIM1 PIMREG PIN1 PIN4 PINK1 PIP4P1 PIP5K1A PIPOX PITPNB PITPNC1 PITPNM1 PKD2 PKDCC PKIB PKIG PKM PKMYT1 PKN2 PKP2 PKP3 PKP4 PLA2G15 PLA2G4A PLAAT4 PLAC8 PLAGL1 PLAT PLAUR PLB1 PLBD1 PLCB3 PLCB4 PLCD1 PLCD3 PLCE1 PLCH2 PLCXD2 PLD4 PLD6 PLEC PLEK PLEK2 PLEKHA1 PLEKHA7 PLEKHF1 PLEKHG1 PLEKHG6 PLEKHH1 PLEKHH2 PLEKHJ1 PLEKHM1 PLEKHM2 PLIN3 PLK1 PLK2 PLK4 PLOD2 PLOD3 PLP2 PLPBP PLPP2 PLPP3 PLPPR2 PLS1 PLS3 PLSCR1 PLSCR4 PLTP PLXDC2 PLXNA1 PLXNA3 PLXNB1 PLXNB2 PLXND1 PM20D2 PMAIP1 PMEPA1 PMM2 PMP22 PMPCA PMVK PNISR PNKD PNMA2 PNO1 PNPLA4 PNPO PNPT1 PNRC1 POC1A PODXL POFUT1 POGLUT3 POLA1 POLD2 POLDIP3 POLE POLG POLH POLK POLM POLQ POLR1H POLR2G POLR2J2 POLR2J3 POLR3GL POLR3K POLRMT POMP POMT1 PON2 POP4 POP5 POPDC2 PPA1 PPARG PPARGC1B PPAT PPDPF PPFIBP1 PPIA PPIB PPIC PPID PPIF PPIL1 PPIL2 PPIP5K2 PPL PPM1D PPM1G PPM1H PPM1J PPM1K PPOX PPP1CA PPP1CB PPP1R12A PPP1R15A PPP1R15B PPP1R16B PPP1R2 PPP1R35 PPP1R3D PPP2CB PPP2R3B PPP2R5A PPP2R5B PPP2R5C PPP2R5D PPP3CC PPP3R1 PPP4C PPP4R1 PPP6R1 PPT1 PPT2 PPWD1 PQBP1 PRAM1 PRC1 PRDM10 PRDM15 PRDM2 PRDX1 PRDX3 PRDX4 PRDX6 PREB PRELID2 PRF1 PRG4 PRICKLE1 PRIM1 PRIMPOL PRKACB PRKAR1B PRKAR2A PRKAR2B PRKCH PRKCI PRKCQ PRKCSH PRKD3 PRKRIP1 PRMT2 PRMT5 PRMT7 PROB1 PROM2 PROS1 PRPF38B PRPF40B PRR11 PRR33 PRR5 PRR5L PRR7 PRRC2B PRRG4 PRSS22 PRTFDC1 PRUNE1 PRUNE2 PRXL2A PSAP PSAT1 PSD3 PSD4 PSENEN PSKH1 PSMB10 PSMB2 PSMB8 PSMB9 PSMC1 PSMD12 PSMD14 PSME1 PSME3IP1 PSMG1 PTAFR PTBP3 PTCH1 PTGES PTGES3 PTGFRN PTGIS PTGR1 PTGR2 PTGS1 PTK2 PTK2B PTK6 PTK7 PTMA PTMS PTP4A1 PTP4A3 PTPN13 PTPN14 PTPN3 PTPN4 PTPN6 PTPRA PTPRB PTPRCAP PTPRF PTPRG PTPRO PTPRS PTRH2 PTTG1 PTTG1IP PTX3 PUDP PUM3 PURA PURB PUS3 PUS7 PVR PVRIG PWWP2A PWWP3A PXDC1 PXDN PXK PYCR1 PYCR2 PYGL PYGO2 PYHIN1 PYROXD1 QDPR QPRT QSER1 QTRT1 QTRT2 R3HCC1 RAB10 RAB11A RAB11FIP2 RAB11FIP3 RAB11FIP4 RAB13 RAB19 RAB1A RAB20 RAB27A RAB31 RAB32 SAXO4

Column: IMCB-104-896-s005.pdf-10-RAB33A
Genes (341): ARK2C RAB34 RAB39B RAB3D RAB3IP RAB42 RAB4B RAB5A RAB6B RAB7B RABAC1 RABGAP1L RABGGTB RABIF RAC1 RAC2 RACK1 RAD1 RAD23B RAD50 RAD51 RAD51AP1 RAD51D RAD54L RAD54L2 RADIL RAI14 RALB RALGAPA2 RALGDS RAMAC RANBP1 RANBP10 RANBP17 RANBP2 RANGRF RAP1B RAP1GAP2 RAP1GDS1 RAPGEF1 RAPGEF2 RAPGEF3 RAPGEF5 RAPH1 RARB RARRES1 RARRES2 RARS1 RARS2 RASA1 RASA3 RASAL2 RASAL3 RASD1 RASEF RASGRP1 RASSF2 RASSF5 RASSF8 RAVER2 RB1 RBBP4 RBBP8 RBFA RBFOX2 RBFOX3 RBKS RBL1 RBM10 RBM12 RBM14 RBM23 RBM3 RBM4 RBM47 RBM48 RBM4B RBM5 RBMS2 RBMS3 RBMX RBMXL1 RBP1 RBPMS RC3H2 RCAN2 RCAN3 RCBTB1 RCBTB2 RCC1 RCCD1 RCE1 RCN1 RCN3 RDH11 RDH14 RDH5 RDX REC8 REEP2 REEP3 REEP4 RELB RELL1 RELL2 REPIN1 REPS1 REPS2 RERE RESF1 REST RETREG1 RETREG3 REX1BD REXO5 RFC3 RFFL RFK RFTN1 RFX5 RGL1 RGPD1 RGPD6 RGS1 RGS12 RGS14 RGS3 RHBDF1 RHBDF2 RHD RHEB RHEBL1 RHNO1 RHOA RHOB RHOBTB1 RHOBTB3 RHOQ RHOT2 RHOU RHPN2 RIC8A RIGI RIMBP3B RIMKLB RIN1 RIN2 RIN3 RINL RIOK3 RIOX1 RIOX2 RIPOR2 RITA1 RLIM RMDN1 RMDN2 RMI2 RMND5B RNASE1 RNASE4 RNASE6 RNASEH2C RNASET2 RND3 RNF113A RNF126 RNF130 RNF138 RNF139 RNF14 RNF141 RNF144B RNF145 RNF149 RNF157 RNF166 RNF168 RNF19A RNF207 RNF216 RNF217 RNF25 RNF31 RNF34 RNF41 RNF5 RNLS RNPEPL1 RO60 ROBO1 ROGDI ROM1 ROMO1 ROR1 RORA RORC RP9 RPA1 RPA2 RPAIN RPAP2 RPF2 RPGR RPL10 RPL10A RPL11 RPL12 RPL13 RPL13A RPL14 RPL15 RPL17 RPL18 RPL18A RPL19 RPL21 RPL22 RPL22L1 RPL23 RPL24 RPL26 RPL26L1 RPL27 RPL27A RPL28 RPL29 RPL3 RPL30 RPL31 RPL32 RPL34 RPL35 RPL35A RPL36 RPL36A RPL37 RPL37A RPL38 RPL39 RPL4 RPL41 RPL5 RPL6 RPL7 RPL7A RPL8 RPLP0 RPLP1 RPLP2 RPN1 RPN2 RPP25 RPP25L RPP30 RPP38 RPRD1A RPRD1B RPS10 RPS12 RPS13 RPS14 RPS15 RPS15A RPS16 RPS17 RPS18 RPS19BP1 RPS2 RPS20 RPS21 RPS23 RPS24 RPS27 RPS27A RPS28 RPS29 RPS3 RPS3A RPS4X RPS5 RPS6 RPS6KA1 RPS6KA2 RPS6KB1 RPS6KB2 RPS6KC1 RPS7 RPS8 RPS9 RPSA RPUSD1 RPUSD2 RPUSD3 RRAD RRAGB RRAGD RRAS2 RRBP1 RREB1 RRM2B RRP12 RRP15 RRP8 RRS1 RSAD1 RSBN1 RSBN1L RSL1D1 RSRP1 RTCA RTL8C RTN1 RTN3 RTN4 RTN4IP1 RUBCNL RUFY3 RUNDC1 RUNX2 RUNX3 RXRA RXRB RYK RYR1 S100A10 S100A11 S100A13 S100A16 S100A6 S100A8 S100A9 S100PBP S1PR1 S1PR3 S1PR4 S1PR5 SAC3D1 SAFB SAFB2 SAMD10

Column: IMCB-104-896-s005.pdf-11-SAMD12
Genes (343): NHERF1 NHERF2 SAMD3 SAMD9 SAMSN1 SAP30 SAP30BP SAP30L SAPCD2 SARAF SART1 SART3 SASH1 SASH3 SASS6 SAT1 SBDS SBF1 SBF2 SBK1 SBNO1 SBNO2 SBSPON SC5D SCAMP2 SCAMP3 SCAPER SCARA3 SCARB1 SCARB2 SCARF1 SCCPDH SCD SCFD2 SCIN SCLT1 SCLY SCMH1 SCML1 SCN9A SCNN1A SCRN2 SCUBE1 SCYL1 SCYL3 SDC3 SDC4 SDCBP2 SDCCAG8 SDF2 SDHA SDHAF1 SDHAF2 SDR39U1 SDS SDSL SEC14L1 SEC14L2 SEC23A SEC24A SEC24D SEC61G SEC63 SECTM1 SEH1L SEL1L SEL1L3 SELENBP1 SELENOF SELENOH SELENOI SELENON SELENOO SELENOP SELPLG SEM1 SEMA3A SEMA3B SEMA3C SEMA4A SEMA4F SEMA5A SEMA6A SEMA6B SEMA7A SENP1 SENP2 SEPTIN10 SEPTIN2 SEPTIN4 SEPTIN7 SERF1A SERGEF SERHL2 SERINC2 SERINC3 SERINC5 SERP1 SERP2 SERPINA1 SERPINB8 SERPINE1 SERPINE2 SERPINF1 SERPING1 SERPINH1 SERPINI1 SESN1 SESN2 SESTD1 SETD2 SETD4 SETD7 SFPQ SFXN1 SFXN2 SFXN4 SGCB SGCE SGF29 SGK1 SGMS1 SGMS2 SGO1 SGPL1 SGPP2 SGTB SH2B2 SH2D1A SH2D1B SH2D2A SH2D3A SH2D3C SH2D4A SH3BP4 SH3BP5 SH3D19 SH3PXD2B SH3RF1 SH3RF3 SH3TC1 SH3YL1 SHARPIN SHB SHCBP1 SHF SHFL SHISA4 SHISA5 SHKBP1 SHLD1 SHLD2 SHOX SHROOM1 SHTN1 SIAE SIDT1 SIGLEC1 SIGLEC14 SIGLEC16 SIGLEC5 SIGLEC6 SIGMAR1 SIL1 SIMC1 SIN3A SINHCAF SIPA1L2 SIRPA SIRPB1 SIRPG SIRT4 SIRT7 SIX4 SKA1 SKA2 SKA3 SKAP1 SKI SKIC3 SLA SLAMF6 SLAMF7 SLC10A3 SLC11A1 SLC11A2 SLC12A2 SLC12A7 SLC12A8 SLC15A2 SLC15A3 SLC15A4 SLC16A1 SLC16A10 SLC16A14 SLC16A3 SLC16A4 SLC16A5 SLC16A6 SLC17A9 SLC18B1 SLC19A1 SLC19A2 SLC1A3 SLC1A5 SLC1A7 SLC20A1 SLC22A23 SLC22A5 SLC25A11 SLC25A13 SLC25A14 SLC25A20 SLC25A24 SLC25A3 SLC25A32 SLC25A33 SLC25A36 SLC25A37 SLC25A39 SLC25A42 SLC25A5 SLC25A53 SLC26A6 SLC27A2 SLC27A3 SLC29A1 SLC2A10 SLC2A3 SLC2A5 SLC2A9 SLC30A1 SLC30A9 SLC31A1 SLC34A2 SLC35A2 SLC35A3 SLC35A4 SLC35A5 SLC35B2 SLC35E1 SLC35F5 SLC37A2 SLC39A1 SLC39A11 SLC39A13 SLC39A14 SLC39A4 SLC39A7 SLC39A8 SLC40A1 SLC41A2 SLC43A1 SLC43A2 SLC43A3 SLC44A1 SLC46A1 SLC48A1 SLC49A4 SLC4A10 SLC4A3 SLC4A4 SLC5A3 SLC66A2 SLC6A16 SLC6A8 SLC7A1 SLC7A14 SLC7A6OS SLC7A7 SLC7A8 SLC8A1 SLC9A7 SLCO2B1 SLCO3A1 SLCO4A1 SLCO4C1 SLFN12L SLFN13 SLFN5 SLIT3 SLITRK5 SLPI SLX1A SLX1B SLX4 SMAD1 SMAD3 SMARCA1 SMARCAL1 SMARCC2 SMARCD2 SMARCD3 SMCO4 SMG6 SMG8 SMIM10L2A SMIM11 SMIM15 SMIM24 SMIM29 SMIM30 SMIM35 SMIM5 SMKR1 SMOC2 SMPD3 SMPDL3A SMPDL3B SMS SMTN SMYD2 SMYD4 SMYD5 SNAI3 SNAP25 SNAP47 SNAPC4 SNAPC5 SNAPIN SND1 SNN SNPH SNRNP35 SNRNP40 SNRPD1 SNRPD2 SNRPE SNRPF SNRPN SNTB1 SNTB2 SNW1 SNX13 SNX14 SNX15 SNX2 SNX20 SNX24 SNX3 SULT1A4 TZMP1 UQCC5

Column: IMCB-104-896-s005.pdf-12-SNX30
Genes (350): FASTKD4 FYRD1 MTCL2 SLC9D1 SNX8 SNX9 SOCS2 SOCS3 SOCS6 SON SORBS1 SORBS2 SORBS3 SORD SORT1 SOWAHC SP100 SP110 SP140 SP4 SPA17 SPAG4 SPAG5 SPAG8 SPAG9 SPARC SPATA13 SPATA20 SPATS2L SPC24 SPC25 SPCS3 SPDYE1 SPECC1 SPECC1L SPEG SPEN SPHK2 SPIB SPIN1 SPIN3 SPINT1 SPINT2 SPIRE1 SPIRE2 SPN SPNS2 SPON1 SPON2 SPOP SPOPL SPOUT1 SPP1 SPR SPRED1 SPRED2 SPRY1 SPRYD3 SPSB1 SPSB3 SPTBN1 SPTBN2 SPTBN5 SPTLC1 SPTSSA SQLE SQSTM1 SRC SRD5A3 SREBF1 SRF SRFBP1 SRGAP1 SRGAP2B SRGAP2C SRP72 SRPK2 SRPRB SRRT SRSF11 SRSF3 SRSF4 SRSF6 SRSF7 SRSF8 SRXN1 SS18L2 SSB SSBP1 SSBP2 SSH1 SSNA1 SSR1 SSR3 SSR4 ST13 ST14 ST3GAL2 ST3GAL6 ST6GALNAC2 ST6GALNAC6 ST8SIA6 STAB1 STAC3 STAG3 STAP2 STARD13 STARD5 STARD8 STAT4 STAT5B STAT6 STBD1 STEAP2 STEAP3 STEAP4 STIL STIM2 STK11 STK11IP STK24 STK25 STK26 STK3 STK32C STK38 STK38L STK4 STK40 STMN1 STON1 STRAP STRIP1 STRN3 STS STT3B STUB1 STX10 STX3 STX5 STXBP1 STYK1 SUCLA2 SUCLG2 SUCO SUFU SUGP1 SULF1 SULF2 SULT1A1 SUMO3 SUN1 SUN2 SUPT3H SUPT6H SUSD1 SUSD2 SUV39H1 SVIL SWAP70 SWSAP1 SYAP1 SYDE2 SYNC SYNCRIP SYNE1 SYNE2 SYNGR2 SYNGR3 SYNJ2BP SYPL1 SYT17 SYTL1 SZT2 TAB3 TACC2 TACC3 TACSTD2 TADA1 TADA3 TAF12 TAF13 TAF1C TAF1D TAF3 TAF4B TAF5 TAF5L TAF6 TAF6L TAF8 TAF9 TAFAZZIN TAGAP TAGLN TANC1 TAOK2 TAP1 TAPBP TAPT1 TARBP1 TATDN1 TATDN3 TBC1D1 TBC1D10A TBC1D10B TBC1D10C TBC1D12 TBC1D13 TBC1D16 TBC1D17 TBC1D2 TBC1D20 TBC1D25 TBC1D2B TBC1D5 TBC1D7 TBC1D8 TBC1D8B TBC1D9 TBCB TBCC TBCE TBL1X TBL2 TBL3 TBP TBPL1 TBX19 TBX21 TC2N TCEA2 TCEA3 TCEAL4 TCEAL9 TCEANC TCEANC2 TCERG1 TCF25 TCF4 TCF7 TCF7L2 TCFL5 TCHP TCN2 TCP1 TCTA TCTN1 TDP1 TEAD3 TEC TECPR2 TEDC1 TEFM TENT4A TEPSIN TERF2 TERF2IP TES TESK1 TESK2 TESPA1 TET1 TEX2 TFB1M TFDP1 TFEB TFEC TFG TFIP11 TFPI TFRC TG TGFA TGFB1I1 TGFBI TGFBR2 TGFBR3 TGM1 TGM2 TGOLN2 THAP1 THAP11 THAP3 THAP6 THAP7 THAP8 THBD THBS3 THNSL2 THOC7 THRAP3 THUMPD1 THUMPD2 THUMPD3 THY1 THYN1 TIAM1 TICRR TIGD7 TIGIT TIMM13 TIMM22 TIMM23 TIMM29 TIMM9 TIMP1 TIMP2 TIMP3 TINAGL1 TINF2 TIPARP TJP1 TJP2 TK1 TKT TLCD3A TLE4 TLE5 TLN2 TLR2 TLR3 TLR4 TLR5 TLR7 TM4SF1 TM4SF19 TM9SF2 TM9SF3 TM9SF4 TMC4 TMCC1 TMCO6 TMED2 TMED3 TMED7 TMED7-TICAM2 TMEM101 TMEM102 TMEM107 TMEM109 TMEM11 TMEM115 TMEM123 TMEM126B TMEM129 TMEM131 TMEM131L TMEM132A TMEM140

Column: IMCB-104-896-s005.pdf-13-TMEM143
Genes (348): CDC50A CDC50B CNOT12 IFT56 IFT70A TIPE1 TIPE2 TMEM144 TMEM147 TMEM14B TMEM14C TMEM160 TMEM167A TMEM168 TMEM170B TMEM175 TMEM176A TMEM176B TMEM179B TMEM185A TMEM185B TMEM186 TMEM187 TMEM192 TMEM200A TMEM203 TMEM204 TMEM216 TMEM218 TMEM222 TMEM223 TMEM229B TMEM231 TMEM237 TMEM250 TMEM255A TMEM259 TMEM35B TMEM37 TMEM43 TMEM44 TMEM45A TMEM51 TMEM60 TMEM64 TMEM65 TMEM71 TMEM80 TMEM86A TMEM86B TMEM87B TMEM91 TMEM98 TMOD1 TMPRSS13 TMPRSS3 TMSB10 TMTC1 TMTC2 TMTC3 TNC TNFAIP2 TNFRSF10A TNFRSF10B TNFRSF10C TNFRSF10D TNFRSF11A TNFRSF12A TNFRSF14 TNFRSF18 TNFRSF21 TNFRSF25 TNFRSF4 TNFRSF9 TNFSF12 TNFSF13 TNFSF14 TNFSF4 TNFSF8 TNFSF9 TNIP1 TNIP2 TNNT1 TNNT3 TNR TNRC6B TNRC6C TNS1 TNS2 TNS3 TNXB TOB1 TOLLIP TOMM20 TOMM7 TOP1 TOP2A TOP3B TOPORS TOR1A TOR1B TOR2A TOX2 TP53I13 TP53I3 TP53INP2 TP53RK TPBG TPCN1 TPCN2 TPD52L1 TPD52L2 TPGS1 TPI1 TPM1 TPM2 TPM4 TPMT TPPP3 TPRA1 TPST2 TPT1 TPX2 TRA2B TRAF1 TRAF2 TRAF3IP2 TRAF3IP3 TRAF4 TRAF6 TRAM1 TRAM2 TRANK1 TRAP1 TRAPPC10 TRAPPC2 TRAPPC4 TREM1 TREM2 TREX1 TRIB1 TRIM11 TRIM13 TRIM16 TRIM2 TRIM21 TRIM23 TRIM24 TRIM27 TRIM3 TRIM35 TRIM36 TRIM4 TRIM47 TRIM5 TRIM52 TRIM56 TRIM58 TRIM61 TRIM62 TRIM65 TRIM68 TRIO TRIP10 TRIP13 TRIP4 TRIP6 TRIQK TRMO TRMT10A TRMT2A TRMT5 TRMT6 TRMU TRNAU1AP TROAP TRPC4AP TRPM4 TRPS1 TRPT1 TRPV3 TSC22D1 TSEN15 TSEN54 TSKU TSPAN13 TSPAN14 TSPAN15 TSPAN18 TSPAN4 TSPAN6 TSPO TSPOAP1 TSPYL4 TSPYL5 TSR1 TSR2 TSR3 TSSC4 TTC19 TTC21A TTC23 TTC24 TTC27 TTC31 TTC38 TTC7B TTC8 TTC9C TTI2 TTK TTLL10 TTLL11 TTLL5 TTLL7 TTN TTYH3 TUBA1A TUBA1B TUBA1C TUBB TUBB2A TUBB3 TUBB4B TUBB6 TUBD1 TUBG1 TUBGCP5 TUBGCP6 TUFT1 TUG1 TUSC1 TUSC2 TUSC3 TUT1 TUT7 TWF1 TWSG1 TXN TXNDC11 TXNDC17 TXNDC5 TXNDC9 TXNRD3 TYK2 TYMP TYMS TYRO3 TYSND1 U2AF1L4 UACA UAP1L1 UBA52 UBA7 UBAP1L UBAP2 UBAP2L UBASH3A UBASH3B UBC UBE2C UBE2D4 UBE2E1 UBE2E2 UBE2F UBE2J1 UBE2L6 UBE2N UBE2O UBE2S UBE2T UBE3C UBL4A UBL7 UBOX5 UBR1 UBR7 UBTD1 UBXN1 UBXN10 UCHL3 UCHL5 UCK1 UFM1 UGCG UGGT1 UGGT2 UHRF1 UHRF2 ULBP3 ULK3 UNC119 UNC119B UNC13B UNC13D UNC45A UNC50 UNC5B UNC5CL UNC93B1 UNKL UPF3B UPK1B UPK3B UQCRB UQCRH UQCRQ URB1 URB2 URI1 UROS USP12 USP14 USP19 USP21 USP24 USP28 USP32 USP40 USP45 USP48 USP54 USP6NL USP9X UTP20 UTRN VAMP1 VAMP3 VARS1 VASN VAT1 VAV2 VCAM1 VCAN VDAC1 VDAC2 VDR VEGFA VEZT VGLL3 VIM VIPR2 VMA21 VMO1 VMP1 VNN2 VPS11 VPS16

Column: IMCB-104-896-s005.pdf-14-VPS18
Genes (343): VPS26B VPS28 VPS37C VPS51 VPS54 VPS8 VRK3 VSIG10 VSIG4 VWA7 VWA8 VWF WASF1 WASHC3 WASHC5 WASL WBP1L WDCP WDFY3 WDFY4 WDPCP WDR12 WDR37 WDR41 WDR43 WDR45 WDR45B WDR53 WDR6 WDR7 WDR72 WDR75 WDR81 WDR82 WDR83 WDR86 WDR89 WDTC1 WFDC2 WIPF1 WIPI2 WLS WNT10A WNT2B WRAP53 WRAP73 WRNIP1 WSB2 WT1 WWC3 WWOX WWP1 WWP2 WWTR1 XKR8 XPA XPC XPNPEP1 XPO1 XPOT XPR1 XRCC1 XRCC4 XRN1 XRN2 YAF2 YAP1 YARS1 YBX1 YBX3 YDJC YES1 YIPF2 YJU2B YPEL1 YPEL2 YPEL3 YTHDC2 YTHDF3 YWHAE YWHAG YWHAH YY1AP1 YY2 ZAP70 ZBED1 ZBED2 ZBED4 ZBTB1 ZBTB10 ZBTB14 ZBTB16 ZBTB21 ZBTB25 ZBTB3 ZBTB38 ZBTB39 ZBTB40 ZBTB44 ZBTB46 ZBTB47 ZBTB48 ZBTB8A ZC2HC1A ZC3H10 ZC3H12C ZC3H13 ZC3H18 ZC3H6 ZCCHC10 ZCCHC18 ZCCHC8 ZDHHC14 ZDHHC20 ZDHHC23 ZDHHC24 ZDHHC3 ZDHHC9 ZER1 ZFAND2B ZFAND4 ZFAND5 ZFC3H1 ZFHX3 ZFP1 ZFP14 ZFP36 ZFP36L1 ZFP64 ZFP82 ZFPL1 ZFR ZFR2 ZFTRAF1 ZFYVE1 ZFYVE19 ZFYVE21 ZFYVE27 ZGPAT ZHX1 ZKSCAN2 ZKSCAN4 ZMAT2 ZMAT5 ZMPSTE24 ZMYM2 ZMYND15 ZMYND19 ZNF117 ZNF134 ZNF135 ZNF14 ZNF142 ZNF143 ZNF154 ZNF165 ZNF17 ZNF174 ZNF18 ZNF181 ZNF182 ZNF184 ZNF185 ZNF19 ZNF2 ZNF200 ZNF205 ZNF211 ZNF212 ZNF22 ZNF221 ZNF222 ZNF223 ZNF226 ZNF227 ZNF23 ZNF230 ZNF232 ZNF234 ZNF235 ZNF236 ZNF250 ZNF253 ZNF264 ZNF266 ZNF274 ZNF28 ZNF281 ZNF284 ZNF285 ZNF286A ZNF287 ZNF3 ZNF30 ZNF319 ZNF32 ZNF324 ZNF333 ZNF334 ZNF335 ZNF341 ZNF345 ZNF346 ZNF354A ZNF354B ZNF383 ZNF384 ZNF385A ZNF391 ZNF398 ZNF408 ZNF416 ZNF417 ZNF418 ZNF419 ZNF420 ZNF425 ZNF429 ZNF430 ZNF438 ZNF439 ZNF45 ZNF467 ZNF48 ZNF493 ZNF500 ZNF501 ZNF503 ZNF506 ZNF512B ZNF524 ZNF526 ZNF530 ZNF532 ZNF540 ZNF543 ZNF547 ZNF550 ZNF552 ZNF554 ZNF555 ZNF563 ZNF564 ZNF566 ZNF567 ZNF568 ZNF57 ZNF570 ZNF571 ZNF573 ZNF574 ZNF575 ZNF578 ZNF582 ZNF585A ZNF585B ZNF586 ZNF593 ZNF595 ZNF599 ZNF600 ZNF606 ZNF611 ZNF613 ZNF615 ZNF616 ZNF618 ZNF619 ZNF622 ZNF624 ZNF626 ZNF629 ZNF641 ZNF649 ZNF654 ZNF664 ZNF665 ZNF671 ZNF672 ZNF677 ZNF684 ZNF688 ZNF689 ZNF69 ZNF691 ZNF692 ZNF696 ZNF699 ZNF701 ZNF71 ZNF718 ZNF737 ZNF740 ZNF746 ZNF75D ZNF76 ZNF763 ZNF764 ZNF766 ZNF768 ZNF771 ZNF772 ZNF773 ZNF775 ZNF776 ZNF778 ZNF780A ZNF786 ZNF79 ZNF792 ZNF799 ZNF80 ZNF816 ZNF821 ZNF830 ZNF831 ZNF835 ZNF836 ZNF879 ZNF91 ZNG1A ZNG1B ZNG1C ZNG1E ZNG1F ZNHIT2 ZNRD2 ZNRF1 ZP3 ZPR1 ZSCAN16 ZSCAN18 ZSCAN22 ZSCAN25 ZSCAN26 ZSCAN29 ZSCAN31 ZSCAN32 ZSWIM3 ZSWIM8 ZWINT ZXDC ZYX
